Paper: PMC12142766
Source: Rummagene, which extracts columns of genes from supplementary tables. Genes are given as human symbols even where the study used another organism, and not in the table's order.

Column: mmc1.docx-10-Gene
Genes (5): PDE8B C12orf43 PTPN22 DIO1 HLA-DQB1

Column: mmc1.docx-11-Gene_name
Genes (17): PDE8B SPATA13 TPO IRF3 RNASET2 RAB5B CEP43 SUOX RTKN2 BRAP VAV3 NR3C2 ALDH2 NAA25 TICAM1 RPS26 NPEPPS

Column: mmc1.docx-12-Gene_name
Genes (17): SEC61G ATP8B1 RGS14 DOC2A ATP8A1 CEP43 SLFNL1 TGFB1 FAM124B IFITM5 GNL2 LDHD TMEFF1 YPEL3 TKT PPP4C MRPL54
